Paper: PMC12371027 (part 2 of 3)
Source: Rummagene, which extracts columns of genes from supplementary tables. Genes are given as human symbols even where the study used another organism, and not in the table's order.

Column: 42003_2025_8373_MOESM5_ESM.xlsx-LOG2_1-GeneID
Genes (238): RACK1, SPRR1B, RPF2, ATM, APBB3, SLC16A1, TRA2B, KRT1, PPFIA1, HNRNPK, RPS6, MCCC1, RPS27, ATP5F1A, RPL6, RPL35, KRT14, HRNR, KIF5A, PHB2, ZBTB9, ANKDD1B, DYRK3, RPL34, C1orf35, KRT2, DCD, NUP107, SEC24B, H2AC25, VDAC2, PRSS1, ACACA, RPL27, CCDC138, KRT6B, RPL13, FBL, CENPB, FAM53C, RPL31, HSD17B10, NUP160, ALB, MT1X, HNRNPA3, HSPA1B, GTF3C3, PCCA, FAM193A, YWHAZ, RPS8, KDELR2, BRWD1, AHCY, TOMM40, APC, DVL3, JMJD1C, STT3A, RPS20, PRPS2, RPL36AL, ACACB, HSPA9, RPS16, RPL29, KRT74, MRTFB, DVL2, XRN1, SEC23B, RPL26, PLA2G1B, GPI, PRP4K, SUMO1, RYR3, SNRPD1, RPL7A, KRT4, H1-4, PCBP2, VDAC3, SLC25A6, GPC2, BICRAL, EEF1A1, MCCC2, PCM1, AKAP11, PCCB, SEC24A, H3-3A, IGF2BP2, COMMD4, SIN3B, SENP2, CTTN, RANBP2, GEMIN4, RGPD8, H3C1, NFX1, PKP2, RPS23, SEC22A, EIF4A1, DDX3X, KHDRBS1, RPL22, TUBB4B, MACROH2A2, RPS15A, TUFM, HSPD1, PPP2R2D, RPL11, RPS11, HLCS, SEC16A, RBMX, ZC3H18, WDR12, RPL18, TSPY4, RAN, RPS3, RPL35A, SLC36A4, RPL23, KRT9, NEMP1, GPRIN1, KRT3, TUBA4B, HSF2, SQSTM1, TRIR, PC, ENTR1, PNISR, TXNL1, TKT, CENPV, NUP205, SLC1A5, ACOT7, RAB10, DDX17, PRSS3, RPS26, H2BC21, ARGLU1, SUMO2, RPL19, KPNB1, RPL18A, H2AC20, LEMD3, ACTB, SLC25A5, LUC7L3, PRMT1, RPS24, IGF2BP3, TXN, PCBP1, UQCRC2, KRT18, IPO4, MYOM3, UBA52, KIDINS220, PCNT, EIF3E, KRT6A, ARHGEF12, RPL32, YBX1, RPL9, IARS2, RPL13A, KRT16, H3C15, MCAT, CSTPP1, HACD3, C12orf60, RHOA, SIPA1L2, RCC2, HAUS2, RPL10, PKM, FLNA, DST, KRT5, LDHA, RPS14, H1-2, RPS2, GAPDH, FLG2, OFD1, RPL28, RPL21, RPA2, HMGXB4, EMD, PNN, WWOX, RNPS1, RGPD1, ELAVL1, H3-7, RPS4X, RPS27L, CWF19L2, RPS9, SRSF7, KRT10, PPHLN1, UFL1, RPL8, ZNF66, RPL12, TUBB, ZBTB33, PCARE, DRC1, RPL3, YTHDC1, RPL7, RPL15, BRIX1, CANX, U2AF2

Column: 42003_2025_8373_MOESM5_ESM.xlsx-Crapome_cleaned-GeneID; 42003_2025_8373_MOESM7_ESM.xlsx-Sheet_1-DYRK3_WT
Genes (109): KIF5A, PRSS3, YTHDC1, SENP2, MT1X, UFL1, PPHLN1, NUP160, HSF2, CCDC138, RPL32, FLG2, BRWD1, RYR3, IARS2, LEMD3, GPI, TRA2B, DYRK3, RHOA, PCARE, MACROH2A2, EIF3E, PNN, ATM, SIN3B, C12orf60, DVL3, SQSTM1, MRTFB, COMMD4, SLC16A1, ZBTB33, JMJD1C, PLA2G1B, APC, DRC1, GEMIN4, MCAT, GTF3C3, CSTPP1, ENTR1, CENPB, RACK1, SEC24B, KIDINS220, RGPD1, SEC16A, BRIX1, APBB3, HACD3, DST, TKT, UQCRC2, XRN1, HAUS2, CENPV, RAB10, PNISR, WWOX, DVL2, NEMP1, CWF19L2, TXNL1, FAM193A, RPA2, HMGXB4, ACOT7, NUP205, PCNT, ZC3H18, PRP4K, PKP2, IPO4, MYOM3, SEC22A, PCM1, RPL36AL, TOMM40, TSPY4, ARHGEF12, BICRAL, SUMO1, AKAP11, RPF2, OFD1, ZBTB9, PRSS1, NUP107, HLCS, TRIR, SPRR1B, SEC24A, STT3A, RGPD8, GPC2, ARGLU1, ZNF66, PPFIA1, GPRIN1, FAM53C, SEC23B, KDELR2, WDR12, PRPS2, SLC36A4, SIPA1L2, NFX1, ANKDD1B

Column: 42003_2025_8373_MOESM6_ESM.xls-Raw_Data-GeneID
Genes (2183): HNRNPAB, LMAN1, AGTPBP1, MKI67, STRN3, FASN, EIF4G3, NME2, GPATCH4, TCF20, PIK3C2A, TP53BP1, GTF2I, DOCK11, PPP1R2, GBF1, CPEB4, IPO5, RAPH1, USP14, EIF3E, ZNF292, ZNF655, MOV10L1, UFL1, MYL6, XPO1, APBB1, CHD6, RPL7A, CLASP1, ERBIN, RNASEH2B, MFAP1, UQCRC2, SNED1, RAB11FIP5, ZZEF1, MYBBP1A, RABL6, TMPO, CDC42BPA, MCM4, RSRC2, RPL13A, FBXO24, CBX2, SRPRA, BUB1B, VCPIP1, HMGN3, SACK1H, GTF2F2, DDX39A, PTPN23, DFFA, KIAA1143, GRIK2, ANKS1A, YKT6, RPS15, CUX1, ACLY, KDM6B, PACSIN2, TAGLN2, ICE2, MPHOSPH6, KLC2, NANS, SUPT16H, CFAP36, LSG1, CPSF3, RPL11, SCYL2, ARID2, NUMBL, RBM28, KRT14, GNL3, ARHGAP32, ZC3H7A, UBFD1, ACIN1, MAPRE2, NSF, TNIP1, DNTTIP2, HYOU1, COPB1, GNB4, SKA3, KIF7, DSG2, XIAP, PRRC2A, SMAP1, INTS12, C6orf163, UBA3, HNRNPUL2, PJA1, PRMT7, CDC42BPB, DIDO1, RPS6, EHD4, PJA2, HSPH1, SMC4, KLHL10, PBK, TEX10, DRG1, SNX2, ETF1, RPS4Y1, RPS8, CETN2, DIS3, KRT74, MPHOSPH8, SPART, DNAJC17, SMARCA5, GEN1, ARID3A, CRNKL1, EIF4A1, DNMT3A, ANK3, MBD3, SCAF1, TIMELESS, HNRNPF, HGS, SNRPE, STIP1, DPYSL4, EIF2A, LSM4, ALB, UPF1, GPHN, ABHD11, NACC1, ARID1B, AGTR1, LEO1, MRE11, FAT1, TRIP12, CKAP4, DOK5, EFTUD2, OGA, PDLIM5, TUT4, RPN1, ACAP2, STAM2, DDX17, SNPH, CRKL, HSD17B10, SIN3B, FUBP1, GSPT2, MAVS, COPS3, MIF, SRFBP1, APC, AMOT, PIH1D1, PDLIM1, SFSWAP, ADAR, YWHAQ, DICER1, REPS1, PHIP, GPRASP2, PPA1, CDC23, COPRS, SON, GGA3, MON2, TPI1, ZFP2, GPATCH11, TRIM28, SCAF11, PTMA, RPL30, RREB1, UBE2V1, HMBS, VPS50, PPP1R37, LRBA, RADX, MCM6, SIN3A, IGF2BP2, PPP4R3B, RRS1, LARP4B, UBN2, DVL3, EIF3G, PALLD, CDKAL1, NAA11, H1-2, ZNF687, LIMA1, USP38, MCRIP1, P4HB, SLK, NCAPG, CMYA5, ECHDC1, CAMSAP1, ESF1, MED1, UTP3, MTMR6, PTPN12, SDAD1, WDR44, SNRNP200, GRSF1, HABP4, PKN2, SYF2, RNF113A, UBA52, COG3, STAT3, CALD1, PSMD8, PPP1CA, PPIP5K2, ZW10, MPO, DDX20, PCBP2, AP3D1, SRP68, STK4, CCDC12, PIK3CG, MAP3K13, MEF2D, ANKHD1, ZMYND8, IWS1, KTN1, BUD13, IPO7, COMMD8, CHD3, USP7, CHAMP1, DHX15, IPO9, TMA7, DDX42, BAZ1B, DDX46, CCT4, CCNK, NUCB2, TBC1D5, GEMIN5, PATL1, GTSE1, TPD52, TLK2, CSTF2T, PSMD3, MYH9, ALG13, DES, SEC23B, CHMP7, RSF1, PAXBP1, GMPS, GATAD2A, DDX23, GTPBP1, PLXNA4, PAK2, TAF6, EIF2AK2, NAA35, RUVBL1, ZKSCAN4, RBM26, IPO11, LARP1, ATXN2, TMEM39B, CDC25C, OXSR1, SUDS3, WNK2, CTNNA1, TOPBP1, CLK3, LPP, ODAD2, CSTF2, GMEB2, JUN, ANLN, LRRC40, CHERP, MYH1, PRSS1, USP47, RRP12, RBL1, RPS14, ATIC, NT5C1B, HSPA1B, ODF2L, WRNIP1, DKC1, NOLC1, ATG2B, SNX9, DDX6, TARS1, RO60, KNOP1, ACACA, TBC1D10B, MOV10, ZNF121, HMCES, SPRR1B, CCDC50, SH3KBP1, PES1, STAT2, HDLBP, HAT1, EHBP1, FDPS, RANBP9, SMARCA4, NUDT21, SMARCC2, MEPCE, PSMC3, KIF5B, MYPN, DDX31, DBN1, TOM1, MTMR11, PRPF3, KRT17, ARK2N, ARL1, KLK14, CCT7, POLR2A, ZNF280C, STXBP3, RPL24, SMG6, SERPINA10, USP22, PHGDH, CCT3, PAIP1, BAZ1A, DYNC2H1, DYNC1LI2, TMOD3, RABGAP1L, KATNAL1, ABI1, SNX1, AAK1, FAM193B, MYSM1, RTN1, ANKRD50, RNPS1, NUDT5, COMMD4, RBM34, ATP1A1, SOS1, KRT5, MAP7D3, ALYREF, NUP107, RPL9, ZC3HC1, ATG3, RAD50, POLD1, MAPK1IP1L, NSRP1, API5, TWF1, BLM, RAD21, N4BP1, CCNB1, SRPK2, ZBTB33, ASCC3, NVL, SRBD1, EIF4A2, NUP153, MS4A7, NUDCD2, GAP43, MIER1, NFAT5, CLMP, ZBTB21, VPS51, SRSF11, SLTM, NAV1, TOX4, PPFIA1, GCFC2, PLAU, OSBPL6, MRPL28, FERMT2, LARP1B, MAP7D1, PRR12, MPHOSPH10, PADI1, PRPF31, NFKBIE, ZRANB2, RIPK1, FAM120A, SCYL3, GABPA, WDR5, PDCD6IP, KIF18B, WDHD1, HNRNPUL1, CGN, KMT2A, SLC36A4, RARG, LRRFIP1, AKAP11, CPSF6, PRP4K, THOC3, JPT1, HSPD1, NAV2, CUL5, DENR, CRYZ, NUP50, NASP, UPF3B, SMNDC1, AKAP1, ZC3HAV1L, WDR36, ZNF362, NDRG1, NUDC, IGBP1, CLCC1, CNOT12, PLEKHA5, CCDC124, AKAP12, PRPF4, AKAP9, SUGT1, HBA1, SENP2, DNAJB1, XPNPEP3, HEATR1, DLGAP5, CLMN, HLCS, HMGXB4, UTP15, DIAPH1, AIP, SIX4, NTMT1, UBA1, NOTCH2, BZW1, RACK1, KIF4B, FBXO30, CREBBP, GPI, SRRM1, YWHAE, KRI1, RBM25, SLMAP, NUP155, PDLIM4, ZNF503, FNBP4, MSH3, PALM2AKAP2, PSME3, PCNP, RPL32, H3-3A, DNAJC8, UBIAD1, TRIM4, GON4L, BZW2, RMP64, PA2G4, XRCC6, TRMT6, VBP1, PDIA4, USP28, RANGAP1, CNOT4, GPKOW, TAF3, HTATSF1, PLIN3, AKAP17A, PDE11A, NDRG3, ARCN1, NUMB, LUC7L3, SWAP70, TTF2, XXYLT1, BCOR, RPS6KA4, LIG1, CUBN, IL6ST, MAP1S, MGA, TLN2, BMS1, CELSR2, EIF4B, XPO5, EPN3, RPS3A, RPA1, LRCH3, VAT1, PSMD4, SUMO2, SMU1, EPC2, SPTBN1, XRN2, WASF3, RBM27, RBM39, ZCCHC17, MYH7B, GRIN2D, EIF5B, IPO8, NACA, RTF1, PRPF8, WAPL, CDCA2, ZFYVE16, INF2, RDX, RPS20, HNRNPD, TRIO, DNHD1, RAB35, CHD8, ACTB, NRBF2, TPM4, SH3BP5L, NBEA, NNMT, EPB41L2, FUS, LCK, TTC33, GPN1, TSNAX, VPS72, BRD8, ARID3B, CCDC174, GSE1, SCML2, NEK9, PIK3C2B, NCAPH, BRAF, CORO1C, CYLD, ABCA4, H2AZ1, RRM2, PABPC4, CDV3, HUWE1, ZC3H18, ARHGEF16, CKAP2, PFN1, CHMP2B, PPME1, DCTN2, EIF3D, RANBP3, ZC3H11A, CNOT10, NUP88, CSTPP1, UBAP1, PDS5A, NKAPD1, MYCBP2, TUFM, MOCS2, STAU2, PRR14L, PRRC2B, SH3PXD2B, DCTN1, EXOSC9, AKR1B10, TKT, ANXA6, C1orf198, PIAS2, RALYL, MAZ, CDK2, BTF3, ZFYVE9, HSPA8, NOP14, ABCF2, TASOR2, RIOK1, FIP1L1, ZNF136, DHX29, MAGED1, HNRNPA3, PIP4K2A, NR3C1, ABLIM1, FARSA, FAM91A1, CHTOP, POP1, ERC1, PNN, IKBKG, CCDC25, PGAM1, MARCKS, SEC24A, DLG4, ASPM, MTERF3, RPL6, CCDC22, SF3B3, MPRIP, CEP350, CABLES1, SMARCE1, PFDN2, STRBP, NAA50, ARHGAP17, GIT1, PYM1, EPN2, RPS26, SMG7, AUP1, RFX5, BLTP2, SYK, ITPK1, EYA3, MSTO1, KANK2, EP400, EEF1G, TSPY4, IRS4, SNCA, TTI1, ONECUT1, NOP58, PSMD7, ADD3, KIF21A, SEC23IP, ABL2, SART1, TOP2B, HMGB3, FMR1, WAC, LBHD1, AFF4, LIG3, C1orf52, RAD18, LSM14B, SUPV3L1, UBE2M, CTNND1, PINX1, MCM3AP, AGFG1, YBX1, PPL, NONO, LMO7, UBAP2, IGF2BP1, FOXC2, GRM3, PDAP1, JUP, BOP1, DOP1B, KRT76, DDX18, PCCA, DNM1L, STK10, RPL22, SERPINA2, SLC4A1AP, SF3B1, NUCKS1, TTK, AHCYL1, GCOM1, EIF2S2, GLMN, ZCCHC8, ZKSCAN3, SENP1, MSH2, COPS4, TOX, RPS27, EIF2S3, HAUS8, HCFC1, CTTNBP2NL, KIF23, GOLGA3, DCP1B, SHARPIN, AVEN, RPL7L1, CCAR1, TXNDC9, RPL27A, CAPRIN1, KLC1, DCP1A, UGGT1, SSRP1, CHD2, SLC3A2, URB1, SDCBP, MTTP, CAPZB, NOL8, PUM2, SURF4, CEP55, CBLB, KDM2A, NUP214, DDX55, PON3, COIL, RPL36AL, ZNF281, CRTC2, MIDEAS, CMSS1, G6PD, SNAP47, DDX49, IFIT5, KATNA1, RPL34, SEPTIN11, COPA, OCRL, CLTC, DIP2B, PSME3IP1, PICALM, DDX10, TTC1, KIF1B, NUP98, NCOA3, PLRG1, DENND4C, MIEN1, LARS1, CYP27B1, CBL, HEATR5A, POR, PHACTR4, EEF1B2, SPINDOC, STAMBP, AAMDC, CRTC1, U2AF2, PRMT1, HELLS, TNRC6B, TAF9B, NCOA7, AARS1, FNDC3A, ALKBH5, CIP2A, EPB41L5, TXNL1, XDH, FGD2, CNOT1, GSPT1, DACH1, IGF2BP3, SARNP, NEBL, TANGO6, TTC4, EWSR1, CCDC160, RARS1, ACTC1, HERC6, RPS4X, EEF1A1, CHMP4B, ATP5F1A, CPNE3, POLK, HDGF, PPP1R8, STX16, NISCH, FAM76B, ANKRD30A, PLS1, ESS2, COPZ1, MTR, MAP7D2, ASCC2, CASP3, NOP56, SNRPD2, FLG2, IK, ACTG1, CDC42BPG, MLX, CWC22, BICD2, U2SURP, PCCB, ACOT7, PFAS, PSIP1, CDK11A, PDCD5, RFK, SCFD1, TUBA1C, ZC3H15, ENTR1, GLRX3, EFR3A, H4C1, SEC31A, IGF2R, DYNC1LI1, CARMIL1, DDRGK1, PRDX4, MAP3K20, MYO1B, C1orf50, ZAR1, SRRM2, CTTN, SPEN, ARHGAP1, PPIA, RPL29, KEAP1, NAP1L1, RPL8, HBB, MAPK8IP3, XPC, RHOF, CCDC112, OSBP, MPP1, PRPF40A, RPL31, EFHD2, EIF4G1, PTBP2, CACTIN, CSK, FKBP3, NFRKB, HNRNPH1, ENO1, PSMC4, CBS, MSH6, FANCI, GIPC1, ITPRID2, YTHDF2, PRDX2, HOGA1, ARHGEF18, EXOC4, RNF214, PTBP1, RBM10, KRT10, TASOR, SNRPD1, PPP2R5D, AMER1, BSDC1, MACF1, ILF3, HIP1R, PNISR, TAF15, ZNF768, PSAP, MAP1A, DVL2, CNP, TNRC6A, SPC24, LEMD3, NME1, ILKAP, DHX16, ARPC1A, RGPD1, KIF14, EIF5A, SMCR8, SCRN3, TP53BP2, ZNF174, WWOX, NCK1, NAB2, ZHX3, VCL, R3HCC1L, STAG2, CHRDL2, RRBP1, BSN, CALM1, RRP15, TUBA4B, G3BP1, EIF5AL1, BRF1, PLA2G4A, MAP4K4, DDX5, RAI1, TUT7, VIRMA, ZNF485, ZNF512B, CLIC1, ACTN1, LTV1, CTC1, INTS4, TRIM25, PLEC, IRF2BP2, SNCB, BRD2, TNPO2, CSDE1, IFT74, CEP192, PHC1, RFC1, PARG, SQSTM1, SLC7A5, EZR, LBR, PHKA1, PSMD12, ESYT2, POGZ, PEX14, SNX4, PDIA3, TRMT1L, BBX, SBNO1, USP10, C1orf35, TOR1AIP1, UNK, ANKRD11, SRSF9, CHEK2, CEP43, BCAS2, SERPINH1, PAN2, PPWD1, GTF2E2, RIC8A, SND1, PAGE2B, ZNF18, ZNF638, HEATR5B, RPRD2, ATP6V1H, PAPOLA, STBD1, CLU, RPL14, PLS3, SNAP23, UBE2O, HNRNPU, RBM17, GOLPH3, EDF1, EIF5, INPP5F, LCP1, CFL1, NSUN2, SCAF4, PUS7, DMAP1, KRT6B, SERBP1, DYRK2, RBM19, RBM14, IRF2BP1, HAUS6, AHNAK2, PGK1, KNL1, ATF3, SMARCAD1, ARHGEF12, RBM6, CCDC138, MYO6, BUD31, RPL18A, GGA1, RANBP2, TLK1, DHX38, BPTF, GATAD2B, EIF3C, ANP32E, PFDN6, NOP2, GIT2, TCERG1, AFDN, GTF2A1, ABCD3, MAX, RPAP2, INTS13, FLNB, VARS1, ENAH, THRAP3, ADAMTS18, FOXK2, ESYT1, NUMA1, PCNT, GCN1, HMG20A, DEPDC1B, INCENP, ARMC9, DDX1, ZNF207, TFAP2B, EIF3L, TUBB, ZNF512, ANXA5, CLHC1, WDR3, ADNP, KIF4A, MTRFR, CKB, OBI1, HMGA1, LYPLA2, UCHL5, RPL18, HP1BP3, KIF13A, RPL4, KIF5A, CWC27, ASTN2, GRIA1, PARP1, NEFL, RCC2, RBBP6, USO1, DIAPH3, BYSL, HDGFL2, CHD7, TNKS2, RTRAF, TOPAZ1, ARHGAP5, AKAP13, FLNA, FAM135A, G3BP2, COPB2, CTPS1, SALL1, OFD1, PSPC1, CDC37, MSN, SH3GL1, WDR33, BAZ2B, C1orf226, CLASP2, ANKLE2, AP1G1, DBNL, ELP4, VIM, NXPE4, SYMPK, EXOSC10, DDX3X, RTN4, DNAJC12, SLC25A5, SRP72, NOSIP, CABIN1, AKT1S1, LSM14A, RIPK2, CPSF7, HNRNPA1L2, MOXD1, HNRNPC, RPL19, SLC1A5, RNH1, FTSJ3, SCRIB, NGDN, CHML, SYNE1, HSP90B1, NOPCHAP1, NSD3, YTHDC2, MAPRE1, COPS5, SMARCC1, TBC1D4, ACACB, GTF3C4, METTL14, SLC25A6, N4BP2, EPB41, TFIP11, SYAP1, RPL15, EPS15, DRG2, KCNJ3, RAN, ELAC2, DCTN4, NEK4, SAFB, ARID4B, SHANK1, DPY30, ELP1, MTDH, CEP131, RECQL, FLAD1, FBL, CNN3, USP15, UBXN1, AFG2A, PLEKHH3, CTCF, NT5DC1, SCYL1, NSD2, HIP1, STK3, WDR43, SGIP1, USP8, RAB3GAP2, AOAH, AP3B1, SUGP1, DYNC1H1, RAB21, RAPGEF6, MED12, MYO18B, NAA10, VIPAS39, CAPN5, TLE3, PRKAR2A, PKM, VDAC2, CDC5L, STRAP, GTF3C1, SMC2, DLG1, VCP, TCOF1, ZMYM1, USP42, MDN1, H2AC20, RPL28, CD2AP, EMD, PCDHA6, PACS1, SRPK1, FKBP4, CYFIP2, RNF169, NIBAN2, H2BC21, CEBPZ, POLR3A, MAP3K4, PHRF1, SSH3, ARF3, TAF7, CIAPIN1, MICALL1, NAF1, ELOVL1, UNC45A, SPAG9, ANXA2, PQBP1, EPB41L3, TLN1, CENPC, YTHDF1, CANX, COPG1, PRMT9, MPHOSPH9, KHDRBS2, ZMIZ2, TWF2, NPM1, LSM2, DNAH10, CXADR, NOC2L, IPMK, DNAJA1, SNAP29, SUPT5H, KHDRBS1, RAB10, TJP1, CDK13, TPD52L2, DDX24, GAB1, RANBP3L, THOC2, NSDHL, PCYT1A, GORASP2, STAU1, SRSF7, PIP4K2C, RPL35A, MAPK6, IARS2, CHMP5, PYGL, BEND3, CHAF1A, VDAC1, TRABD2B, DDX39B, TUBB2A, BRAP, FLYWCH2, DDX52, VDAC3, YARS1, ABCF3, APOB, DPYSL5, PML, DHX37, BTAF1, SUCO, RAVER2, MAP1B, TOM1L2, GLYR1, ITSN1, ELOC, TIPRL, TBK1, MTA1, HIVEP1, EXOC3, KHSRP, NUCLEOLIN, CCT8, EPN1, KPNA3, TXLNG, TRIM33, POLR2H, LUZP1, PSMD2, DHX36, TP53, CLINT1, LDHB, KRT9, DGCR8, ME3, MIX23, ZC3H13, MTHFD1, COPS7B, MYL12B, SPDL1, AHSA1, MAPT, HS1BP3, POLA2, DOCK7, ANKRD52, DNMT1, TES, WIZ, CABP5, KIF2A, IST1, MARCKSL1, TARDBP, RAVER1, TSLIG3A, SNX5, GTPBP4, NEK1, SUPT6H, SIRT3, RPGRIP1L, UBAP2L, ZNF629, RCOR1, SUMO3, HELZ, UBXN7, SYNE2, RPL12, HLTF, IQCB1, SET, ENSA, TMPRSS13, PAF1, RPL23A, RPL23, MACROH2A2, ABCF1, GART, ARAF, SART3, QSER1, H2AC21, YWHAZ, RPS10, SAFB2, NPAT, USP36, CC2D1A, NEXN, LRCH2, MOB3A, ZYX, BROX, WARS1, ZNF652, SNRPB, HNRNPR, THUMPD1, NUP62, SH3D19, TCHP, EMSY, ADAM12, DNAJC13, NXF1, CHD4, WDFY1, PDCL, CCDC6, MTREX, GTF3C5, SETD2, ALDOA, CENPB, CAST, PRPS2, MATR3, AHCY, PPAT, TRIP4, RICTOR, RSBN1L, JMJD1C, SLC6A15, MCM5, TSC1, ASNS, DHX9, CDC6, HNRNPA2B1, STRN, FMO4, EIF4ENIF1, NAP1L4, KIF1C, SRGAP2C, NEFM, RPF2, ANAPC4, VRK2, SEPTIN14, MASTL, YY1, ACSL3, ZMAT2, CBX3, STRN4, EGLN1, AKAP8, SNX6, TATDN2, POLD3, WASHC2C, HM13, ECD, SF3A1, RP9, PCARE, CBX8, FAM50A, ITGAM, PCF11, TUBA3C, DDX19B, FTO, NEDD4L, PRRC1, ELF2, EML4, HMCN2, MICAL3, CTR9, ANKRD17, YLPM1, ORC2, APBB1IP, NUFIP2, CHAF1B, DYRK3, KIDINS220, RPS7, ETFA, PTPN13, TIGD7, LDHA, PEA15, NOP53, RPS3, JMY, DSP, RGS14, MYO1E, DRAP1, CYP17A1, SLX4, USP24, TRAK1, ATP7B, OGFR, UIMC1, SNRPC, CDKN2AIP, RSBN1, XRN1, NDE1, LASP1, NOL11, ANK2, TAF2, NPR2, SLAIN1, HAUS4, TOMM34, CDCA8, POLA1, RPS2, MAD1L1, NMT1, AXIN1, CUL4A, VAPB, PCM1, SRRT, BRD4, MTA2, LAMTOR1, HNRNPK, ANKRD36, MYO18A, CDC123, TAF1, ZBTB9, CUL4B, KIN, BCR, UBXN4, PPP1R10, RPN2, ZC3H14, CWC15, ENO3, MRTFB, ZNF143, PDIA6, KIF11, PPP1R12A, ZNF146, PRKD3, INTS9, COL14A1, SENP7, PADI3, S100A11, ANGEL2, ELL, RCAN3, EDC3, DCDC1, TRIR, STK24, SF1, VPS25, DDX27, PRUNE1, VPS33A, HNRNPL, MAP4, CACYBP, NDUFB5, ATRX, SEPTIN7, SPTBN2, NUP93, ZKSCAN1, ANKRD28, ZNF184, CCT5, PPM1B, QKI, TMF1, USP19, CDC42, MARK1, NCOA6, CCNT1, CCAR2, RPAP3, ARHGAP35, ZNF318, CIZ1, REXO4, USP5, BAZ2A, COG1, UTRN, STMN1, AHCTF1, PLA2G1B, MYT1L, YEATS2, CDK5RAP3, BCCIP, HSP90AA1, ZCCHC3, PASK, SPAG5, PRDX1, PMS2, ATAD2B, PHB2, CAD, BPNT1, MAGED2, RTEL1, WIPI2, NANP, EIF4G2, WDR46, CTNNBL1, ELOA, KPNB1, DDX50, PTPN21, CASS4, HMGB1, CAMK1, CORO7, DUT, CUL3, ATM, RPSA, SPAG7, FKBP15, COPG2, DLG5, HBS1L, CNN2, RPL5, RPS5, ZNF8, TSR1, DDX41, TFCP2, PUF60, ACBD3, KRT84, PAPSS1, SLC4A7, CTIF, CORO1B, GPALPP1, DHX57, SUMO1, EIF3F, DNAAF2, SHTN1, SUB1, UPF2, YAP1, SLX9, SRSF2, PPM1G, CHD1, PRRC2C, NCOR1, IPO4, ZC3HAV1, KRT6C, EPB41L1, INTS3, GRK2, ELAVL1, SNRPA1, RPL26, TTN, KIAA1671, RFC4, SPTAN1, RBM15, DCP2, WDR70, DDX19A, ATG4C, C9orf78, CEP170, PTPRT, SSB, DIAPH2, PDE2A, PC, SUGP2, EHMT1, PPP2R2D, RIF1, KIF3A, OSBPL9, ZFR, BCL9, UGT2B17, RSL1D1, PTK2, HEXIM1, ARID1A, H3C1, IRAK1, TJP3, PPP6R3, RFX1, HNRNPA1, ARFIP1, TDRD3, PPP6R1, NUP133, RBM33, SCAF8, OSBPL11, RPS9, CDK1, CSE1L, HACD3, NAT10, STK33, XAB2, HSP90AB1, EXD1, TCP1, RPS25, ALDH3A2, ZBTB10, RNF17, GAPVD1, PGRMC2, TOP1, TAB2, ZNF622, PSMD14, TPR, TLE1, BRD9, HSPA5, PRSS3, RC3H2, NIPBL, DNAJB4, AMOTL1, PFKL, STX5, ZNF148, ADD1, YTHDF3, EIF3A, TRMT11, PSMC1, MCCC1, PKDREJ, FEN1, CEP152, ZBTB35, PAK4, RPLP2, NR2C1, PHF10, EEF1D, NCBP3, PRKDC, ATP2A1, ARHGAP21, GTF2IRD2B, AP2B1, RAB11FIP1, CARD14, RUFY1, HDDC2, PXN, IFT27, NHLRC2, NOC3L, NEMF, SLU7, HMGN2, R3HDM1, CENPV, SRP54, ANKFY1, PRCC, VWA8, PHF6, TTC28, PABPC1, SNW1, SEC16A, SECISBP2, DNAJC9, RINT1, GCC1, RABGAP1, SNAPC3, KRT16, GOLGA5, KIAA0586, OR2T1, STEEP1, SPCS3, NFX1, GSTCD, SPATS2L, CDC27, CAMSAP2, TEAD1, KRT81, NUP205, RHEB, FUBP3, UNC5B, ARGLU1, FNDC4, MAP4K5, SRSF6, UTP14C, CACUL1, KPNA6, CDK12, LRRC59, BAG3, WBP11, NIFK, KRT2, RANBP1, NBN, ERCC6L, HOXD13, DAAM1, NLRC4, RBM11, ECPAS, AHNAK, GRM6, HDAC6, AIMP2, BOD1L1, EIF3J, EBNA1BP2, BCAS3, ATXN2L, PFKP, H1-10, KRT19, KDM3B, RPL7, PARVA, PAICS, WASL, PGAM5, CAP1, HDAC1, GTF2F1, TMX1, PPP1R14B, PPP1CC, SMCHD1, PCBP1, POP4, STK38, BRIP1, PDS5B, H3-7, EIF3B, NFIA, EPRS1, AFTPH, H1-4, MCM3, FHL1, RTCB, XRCC5, CDC40, CMTR1, RPL27, PHF3, HNRNPDL, CFDP1, EIF4H, TAF9, OLA1, REPIN1, DHX8, RPA2, POLDIP3, NPAS3, GAK, UFD1, LRSAM1, SMARCA1, MTIF2, RBM12, STAT1, NSFL1C, CCP110, TNIK, RPTN, USP16, TRAP1, TRMT5, DNAJC7, H3C15, CEP97, RPL21, DOT1L, SENP3, ZDBF2, N4BP3, ABCE1, UBA2, RABL3, RPL13, RPLP0, NKRF, RB1, SF3B2, ZKSCAN8, PCMT1, LIMD1, KAT6B, LYPLAL1, RP1, PTPN11, RPS12, DDX21, CCT2, IFT46, SEC24B, HSPA4, POU2F1, FAM114A2, PPIL4, PSMD1, SNRPD3, MT1X, MDC1, MIA3, EPS15L1, HNRNPM, CAND1, FARSB, SURF6, GNL2, AASDH, PLEKHA1, FOXK1, NFKB1, RPS11, SAMHD1, GAPDH, TPX2, AKR1B1, PHAX, GULP1, TFDP2, WNK3, DNA2, TRIM24, KRT1, SLC16A1, LRWD1, ORC3, UTP14A, ATP2A2, EDC4, RPS27L, PDCD2L, MTMR1, LARP7, GOLGA2, CCDC85C, TBL3, RRP1B, NAA30, HRNR, BAG5, VAMP3, FXR2, AGO2, CRK, ZC2HC1A, RAI14, EIF3CL, ARFGAP1, PRIM2, NCOA2, SHC1, MOB1B, RAB3GAP1, MCM7, OSBPL8, MTMR3, RUFY3, ZC3H4, SYNCRIP, ATP6V1A, MRTFA, TJP2, PHF8, LZIC, SAP30BP, PUM1, PEAK1, HAUS2, WDR12, STAM, KCNH3, DNM2, NELFE, EEF2, LUC7L2, KPRP, TLE4, KDM5A, ZNF384, RNASEH2A, CCT6A, RYR2, PRDX6, TACC3, STIM1, MECP2, ZEB1, IFT54, DST, SEPTIN9, TUBA1B, BRIX1, TBC1D15, PLCH1, FAM193A, PSMC2, TBCE, NPLOC4, AATF, ZNF598, SAP130, TANC1, SFPQ, PPHLN1, SP140L, NAA15, RPL3, RBM20, FOXM1, NOL10, CWF19L2, GPRIN1, BCLAF1, DPYSL2, NEFH, PPP4R3A, UBTF, TAOK3, PPID, LIN54, RNF25, ZNF195, AASDHPPT, CWF19L1, GIGYF2, COMMD2, EFHD1, CCDC43, SYNJ1, WBP4, PPP6R2, RASAL2, CKAP5, EIF3M, TOP2A, FHOD1, PALS1, NUDT2, CPSF2, PDCL3, CDC73, DNMBP, CHORDC1, NELFA, RPS23, CMTR2, LARP4, FXR1, PALD1, RPL10, PBRM1, GTF2E1

Column: 42003_2025_8373_MOESM6_ESM.xls-Control_adj_and_NSAF_analysi-GeneID
Genes (958): SNRPD1, SAP30BP, XRCC5, GAK, RAB11FIP5, SPAG5, SLC25A5, ABCF2, STRN4, RPS20, P4HB, DRG1, CRK, KNOP1, H2AC20, HDLBP, EPB41, TNPO2, EIF3L, RPL26, PRDX6, UBXN1, PPP2R5D, USP5, WIZ, NAP1L1, NVL, CCT7, NUCKS1, KHDRBS2, IGF2BP1, IPO7, TP53, TXLNG, RBM27, KRT1, ENO1, MSH6, PCBP1, NUP107, WDR33, SND1, AARS1, ZFYVE16, MIX23, HIP1, CKAP5, MYBBP1A, FASN, NOP56, CNOT10, SUGP1, DPYSL4, PJA2, U2SURP, PPP1R10, LCK, PATL1, MED12, RECQL, PSMD2, CHMP2B, RPA1, SURF6, CHD8, ICE2, EIF4G3, UQCRC2, RPL11, USP38, LRRFIP1, CEP350, KIF11, DNAJC13, HNRNPR, SEC16A, RPS4X, PKM, RNPS1, KHSRP, YWHAE, DHX29, DSP, MAP7D3, EIF2AK2, CPSF3, DDX1, ZNF638, FUBP3, EIF5, AFDN, ACTB, DOP1B, HBS1L, TUBA1B, MRTFB, CCT3, STAT3, CTTN, AOAH, AASDHPPT, EIF5A, MCM4, SLC4A7, DYNC1H1, XXYLT1, RPL4, WDR43, SRSF2, ACOT7, DVL2, HSD17B10, PDLIM1, PABPC1, LYPLA2, UBAP2, RPL14, IPO4, DACH1, NUDC, KIF5A, CYP17A1, RPL7A, LUC7L2, NUP214, DIS3, SRRM2, AKAP11, TPR, PRMT7, FAT1, IGBP1, EIF2S3, ENAH, YBX1, CWC15, AIMP2, VCPIP1, AVEN, EIF3F, KRT2, UTRN, CHMP4B, RPL5, GMEB2, ELP1, RPL6, WDR5, PCBP2, PTPN13, RTCB, GTSE1, RPS23, PTBP1, DDX46, ECPAS, G3BP1, RCC2, ELP4, NXF1, SEC23IP, DVL3, DYNC1LI1, BCOR, IFT46, PXN, MRE11, RSBN1L, TCHP, ACAP2, FLG2, SFPQ, COL14A1, ACTG1, PIP4K2C, SNX1, PPP4R3A, TIPRL, RNF17, HNRNPU, CIAPIN1, AGO2, PDLIM5, PRPF3, SNX4, DDX17, RPL19, FMR1, EIF4A1, CANX, CD2AP, GTF2A1, MKI67, SNRNP200, MAZ, BRD4, NCAPH, RPL8, SHTN1, KIF3A, MPHOSPH9, RPS7, GIT2, EIF3D, ZDBF2, H3-7, XRN2, RPS8, PPL, NCAPG, DLGAP5, NEDD4L, PDIA4, PLA2G1B, STAU1, KRT76, DHX57, RPS9, JUP, DHX9, DCTN1, CACYBP, TUT4, N4BP2, DYNC2H1, RPS27, CSTF2T, CHD4, ANKHD1, BAZ1B, ZNF280C, HCFC1, SLC1A5, CEP170, PNN, CCT4, AHCTF1, MTMR3, CSTPP1, SPRR1B, IPO9, RPL23, SEC31A, GPN1, PPP2R2D, BAZ2A, AP3D1, PAN2, RPS26, NISCH, BRIX1, LRBA, FMO4, BTF3, ATM, HSPD1, LDHB, SRP72, GOLGA3, WAPL, HNRNPA3, SF1, NASP, RPL27A, COPG1, RAB3GAP1, SKA3, VCL, HNRNPK, ANKRD17, RAI1, USP7, DCDC1, CUL4A, XPO1, EIF2A, ZCCHC17, CCT6A, UBE2O, PDIA6, FAM193A, KNL1, CCDC43, GSPT1, RPL23A, KRT5, SGIP1, HNRNPA1L2, LBHD1, NGDN, PRRC2C, SH3PXD2B, CHERP, PRPS2, MTREX, RPLP0, YTHDF2, MAP3K13, EIF3A, EPB41L3, YAP1, EPS15L1, SMAP1, EPB41L2, MCM6, KRT14, HSP90AB1, GAPVD1, NFKB1, ATXN2L, YTHDC2, PRKDC, ABLIM1, DDX39A, PCCA, TRIO, NAA30, KRT6C, CCDC85C, HMG20A, IARS2, MIA3, PICALM, SUPT16H, KIF4B, MAPRE2, TBC1D15, ERC1, TOX, TTK, CNOT1, LARS1, UFD1, CORO1C, TACC3, FAM114A2, XRCC6, KTN1, CELSR2, KPRP, GAP43, CAP1, JMJD1C, MCM7, ETFA, HBB, SLK, KDM3B, PLA2G4A, HBA1, RPS6, CNN3, RPS2, AKR1B10, PDLIM4, TAF7, PUS7, STRAP, RPL22, RPS5, RPL3, ARL1, CDC37, MACF1, IFT74, ATG2B, H1-2, DDX21, SQSTM1, CIP2A, CEP131, RPL7, PPP1R12A, LARP1, RBM39, CABIN1, GTF3C4, TUT7, GNL2, WDR12, RPN1, EEF1A1, WDR44, PHF8, EIF4G1, FBL, HNRNPD, UBA52, RRBP1, CABP5, ENTR1, AKR1B1, HLCS, HIVEP1, NONO, RBM26, GCN1, SMU1, GART, PHB2, EPRS1, HRNR, PLEKHA5, PDCD2L, CLINT1, ACIN1, AKAP8, HACD3, TUFM, ORC2, HEATR5B, FHL1, MDC1, VBP1, UNC45A, EIF5AL1, CHORDC1, ALDH3A2, LBR, NFX1, UBAP2L, CRKL, UTP15, PGAM5, MAGED1, VARS1, SNRPD2, KPNA6, RPL12, YEATS2, PSMD1, BEND3, EEF2, ASCC3, HAUS6, TP53BP2, EIF5B, IGF2BP3, CNOT12, SYNCRIP, NAF1, PTPN11, YTHDF3, RIF1, RPL13, EZR, SLC16A1, PAICS, RRP15, TTC1, AHNAK2, PPP6R3, OFD1, HDGFL2, RPF2, POR, USP14, IGF2BP2, HNRNPM, ASTN2, RBM14, RRP12, CHAMP1, TCERG1, TMPO, RBM11, H3-3A, RPAP2, RBM28, GLYR1, GAPDH, IKBKG, PARP1, RPL27, ADAR, RPL15, KIDINS220, ABCE1, RAPH1, KRT16, LIMD1, MAPRE1, RUVBL1, EIF4G2, SRSF11, SPAG9, PCNP, SON, RAN, TAGLN2, USP24, DEPDC1B, TSNAX, ZMYM1, KIF1C, CLHC1, TBC1D5, SEC23B, H4C1, VDAC2, DHX15, PHF3, AKAP12, RPS3, MDN1, H3C15, TES, THOC2, HAUS2, SUMO2, GPRIN1, GTF3C1, SRP68, SUGP2, DYRK3, HEATR1, SEC24B, CTPS1, NOL10, RPL34, POLD1, FAM193B, SLC7A5, SMARCA5, COPB1, ZFR, AHSA1, DDX18, CCT2, UGGT1, MICALL1, KANK2, ZNF598, C1orf198, GRIN2D, TOP2A, RPS11, SCRIB, RUFY1, EEF1G, SERBP1, SRPK2, NUP93, AMER1, CALD1, UBN2, PARVA, EIF4ENIF1, CLTC, TXNL1, RNH1, BLTP2, GEMIN5, PUM1, ALDOA, PYGL, NPM1, SLC25A6, ACACB, ENSA, GIT1, SECISBP2, DIAPH1, DICER1, AFG2A, SNX2, ZYX, ITPRID2, ZC3H4, HSP90B1, WRNIP1, TBCE, RPL10, SYAP1, KRT6B, ZBTB9, RANBP2, MAGED2, H2BC21, ATXN2, TANC1, GPRASP2, ECD, MAP3K4, UBE2M, LARP4, UPF1, RSF1, EPB41L5, CSTF2, ARID3B, THRAP3, SURF4, DST, PRPF8, ATAD2B, CPSF7, POLR3A, VIM, TRAP1, CCDC138, WDR36, KPNB1, LTV1, FXR2, SNCB, TNIK, HMGXB4, TCP1, PPM1G, ANKRD28, HSPA8, POLR2H, ABHD11, CRYZ, HNRNPL, MTRFR, DDX39B, RPS27L, CEP192, MATR3, STEEP1, TLN1, RDX, UFL1, DPYSL5, COIL, ERCC6L, NSUN2, FBXO24, C9orf78, CSDE1, PDCL, KRT17, RPTN, ANKS1A, CEBPZ, CEP152, MAP4, PSMD4, ARCN1, ZC3H15, SCYL3, TTC28, AHNAK, ELOVL1, CTNND1, CENPV, NOP58, TKT, RPL31, PRRC2A, TRIM28, RPL35A, WIPI2, HNRNPC, LARP1B, LIMA1, DIP2B, RPAP3, RPA2, RBBP6, PDCD6IP, RANGAP1, WWOX, TTF2, TNRC6A, OSBPL11, QSER1, XRN1, CPSF2, RPLP2, PGRMC2, HTATSF1, VPS33A, ADNP, CCT8, VPS50, FKBP4, RPS4Y1, DSG2, PPID, HSPH1, CDC73, PRSS1, EIF4B, CCNT1, PSMC1, ZNF318, PES1, PFN1, NEK9, PCCB, HSPA5, ZFP2, RBM25, NCOR1, EIF4H, PRMT1, RPS3A, APC, ZC3H18, CBS, TFIP11, CAMSAP2, SRSF6, COPS4, EPS15, DDX10, CCP110, RARS1, CPEB4, TCOF1, N4BP1, PCNT, PPP1CA, CDV3, GIGYF2, H3C1, KRT9, TJP2, EXD1, GPI, DCP1A, TPD52L2, PLS3, RGPD1, PPIL4, SMG7, EFHD2, MAP1B, ACLY, NOC3L, ZNF384, SUMO1, RPS14, YWHAZ, RPL32, FAM120A, MACROH2A2, NUMA1, PCM1, NRBF2, EIF3CL, BAG3, IK, MYO18B, UBA1, EMD, KRT74, IRAK1, SLX9, PJA1, CENPB, SCML2, STAT1, GLMN, COMMD4, SLC3A2, HP1BP3, KHDRBS1, GRIK2, SIN3B, KIF4A, DDX20, PRDX1, TRIR, BCLAF1, WARS1, MTIF2, SNRPA1, DNAJB1, PLEKHA1, KLK14, FTSJ3, KEAP1, DIDO1, BCR, CLASP2, PPP6R1, MOXD1, RPL21, NUP155, KRT10, CAMSAP1, PLAU, HUWE1, HNRNPA2B1, CSE1L, TLN2, RPL29, USP15, KRT81, ABCF1, ZZEF1, DOCK7, RPL9, AGTPBP1, CKAP2, SH3GL1, TUBB, DDX5, SART3, PSMC2, LSG1, PIH1D1, PHAX, SEC24A, ZCCHC8, NSFL1C, NUCLEOLIN, RPL30, TRIP12, IFIT5, EIF3G, LDHA, SNAP29, RPN2, NEK1, PHGDH, FUS, KIF7, CPSF6, YWHAQ, BRAP, TRIM25, RBM10, FLNA, LARP4B, RPL28, LUC7L3, CTNNA1, HMGN2, H1-10, TIGD7, CAD, ARHGAP32, ELAVL1, PC, NOLC1, CDK1, EIF4A2, KCNJ3, NXPE4, MT1X, PSMD12, WASHC2C, SNRPE, CORO1B, NUFIP2, TASOR, AKAP1, NUCB2, UGT2B17, SERPINH1, USP36, ZC3HAV1, DNAAF2, C1orf35, RANBP3, VDAC1, ALB, TOX4, ZC3H11A, NMT1, GNB4, RAB21, SNRPD3, PCARE, RPL18A, SAFB2, STMN1, TNRC6B, COPG2, KIF5B, NAP1L4, RSL1D1, RAB11FIP1, ESF1, NOP2, NAT10, RPGRIP1L, CEP97, EGLN1, LEMD3, MRTFA, NACA, DNAH10, ANAPC4, AHCY, RBM33, SRP54, CLASP1, DHX36, HSP90AA1, IRS4, MYH9, STAU2, LSM14A, VDAC3, CTIF, PUM2, MAP4K4, NAA15, ABCD3, RPL24, CAND1, ARFGAP1, ATP5F1A, TSPY4, DDX3X, SF3B2, PDE2A, FERMT2, DLG5, PDAP1, SUGT1, RPL13A, TJP1, GRK2, ZNF655, ANKRD36, ERBIN, ARGLU1, ACACA, SF3B1, CDKN2AIP, ZNF622, RAB35, EDC4, RAB10, NAB2, OCRL, EML4, NT5C1B, FLAD1, NUMB, EIF3E, RPL36AL, ADAMTS18, G3BP2, VCP, HNRNPA1, MCCC1, FAM135A, HSPA1B, H1-4, PLCH1, NUP205, DNAJA1, MGA, CDC42, RACK1, RPL18, ZNF18, CHRDL2, PSMD14, ZBTB33
